Source: Rummagene, which extracts columns of genes from supplementary tables. Genes are given as human symbols even where the study used another organism, and not in the table's order.

Genes (20): ABCB1, ASXL1, BCORL1, CBL, CDKN2A, CTLA4, DPYD, EZH2, GSKIP, IL7R, KMT2B, MLH1, NOTCH2, PEG3, PTEN, RRAS, SF3B1, STAG2, TNFAIP3, ZBTB7A
Column: 277_2025_6618_MOESM1_ESM.docx-0-193_gene_panel

Genes (20): ABL1, ASXL2, BIRC3, CBLB, CDKN2B, CUX1, ECT2L, FAT1, GSTM1, ITPKB, KMT2C, MPL, NPM1, PHF6, PTPN11, RRAS2, SH2B3, STAT3, TNFRSF14, ZMYM3
Column: 277_2025_6618_MOESM1_ESM.docx-0-193_gene_panel_1

Genes (20): AKT1, ATG2B, BLM, CCND1, CEBPA, CXCR4, EED, FBXW7, GSTP1, JAK1, KMT2D, MSH2, NRAS, PIGA, PTPRD, RUNX1, SLCO1B1, STAT5B, TP53, ZRSR2
Column: 277_2025_6618_MOESM1_ESM.docx-0-193_gene_panel_2

Genes (19): AKT3, ATM, BRAF, CCND3, CHD2, DDX3X, EGFR, FLT3, HAX1, JAK2, KMT2E, MSH6, NSD2, PIK3CA, RAD21, SAMD9, SMC1A, SUZ12, TPMT
Column: 277_2025_6618_MOESM1_ESM.docx-0-193_gene_panel_3

Genes (19): ALK, ATRX, BRCA1, CD28, CHD8, DDX41, ELANE, FOXO1, HNRNPK, JAK3, KRAS, MTHFR, NT5C2, PLCG2, RAP1A, SAMD9L, SMC3, SYK, TRAF3
Column: 277_2025_6618_MOESM1_ESM.docx-0-193_gene_panel_4

Genes (19): ANKRD26, B2M, BRCA2, CD58, CREBBP, DHX15, EP300, GATA1, HRAS, KDM5A, LAMB4, MTRR, NUDT15, PMS2, RB1, SAMHD1, SOD2, TCF3, U2AF1
Column: 277_2025_6618_MOESM1_ESM.docx-0-193_gene_panel_5

Genes (19): APC, BCL11B, BRCC3, CD79A, CRLF2, DIS3, EPCAM, GATA2, ID3, KDM6A, LRP1B, MYC, NUMB, POT1, RBBP4, SETBP1, SOS1, TENT5C, U2AF2
Column: 277_2025_6618_MOESM1_ESM.docx-0-193_gene_panel_6

Genes (18): ARID1A, BCL2, BTK, CD79B, CSF1R, DKC1, EPOR, GATA3, IDH1, KIT, MAP2K1, MYD88, PAX5, PPM1D, RELN, SETD2, SPEN, WT1
Column: 277_2025_6618_MOESM1_ESM.docx-0-193_gene_panel_7

Genes (19): ARID1B, BCL6, CALR, CDA, CSF3R, DNM2, ETNK1, GNA13, IDH2, KLF2, MAPK1, NF1, PDGFRA, PRPF40B, RHOA, SF1, SRP72, TERT, XPO1
Column: 277_2025_6618_MOESM1_ESM.docx-0-193_gene_panel_8

Genes (19): ARID2, BCOR, CARD11, CDKN1B, CSMD1, DNMT3A, ETV6, GNAS, IKZF1, KMT2A, MEF2B, NOTCH1, PDGFRB, PRPF8, RIT1, SF3A1, SRSF2, TET2, ZAP70
Column: 277_2025_6618_MOESM1_ESM.docx-0-193_gene_panel_9

Paper: PMC12552337
